Paper: PMC10874851
Source: Rummagene, which extracts columns of genes from supplementary tables. Genes are given as human symbols even where the study used another organism, and not in the table's order.

Column: mmc1.pdf-5-BRN3; mmc2.pdf-36-BRN3
Genes (9): CRX, CTBP2, EMX2, OPN1SW, PAX6, RCVRN, RHO, SCGN, VSX2
